Paper: PMC5380219
Gene lists read by software from the paper's tables and supplementary files (Rummagene). Names were converted to human gene symbols, whatever the organism studied; row order is not kept.

Column: emss-70615.nxml--Gene
Caption: seemed enriched for genes involved in translation (RPS7, RPL5, RPS21, EIF3M, RPS29 and EIF3H) (**Table 2**)  Top 20 of probe sets with differential signal in bortezomib responders versus non-responders in the APEX trialC14orf2ZNF496CCNB1IP1CHD9NRASDYNC1LI2RPS7RPL5 ; SNORD21NDUFB1RPS21EIF3MGAS5 ; SNORD44 ; SNORD47 ; SNORD74 ; SNORD76 ; SNORD77 ; SNORD79 ; SNORD80 ; SNORD81MAP3K19NAP1L1COX7CMLKLBTG1RPS29EIF3H
Genes (17): RPS29 NRAS NAP1L1 MAP3K19 DYNC1LI2 ATP5MJ NDUFB1 COX7C MLKL CCNB1IP1 EIF3M CHD9 RPS21 EIF3H RPS7 ZNF496 BTG1
